Paper: PMC7186225
Gene lists read by software from the paper's tables and supplementary files (Rummagene). Names were converted to human gene symbols, whatever the organism studied; row order is not kept.

Column: 41398_2020_802_MOESM3_ESM.docx-0-Unnamed_0
Caption: SYBR® Green PCR Master Mix (Life technologies, Warrington, UK). Primer sequences are listed (Table **S1**)  Supplementary table 1
Genes (12): IL17A, CD86, CX3CR1, P2RY12, KMO, GAPDH, CD200R1, FOXP3, IL4, IL6, IL10, TREM2
